Gene lists read by software from the paper's tables and supplementary files (Rummagene). Names were converted to human gene symbols, whatever the organism studied; row order is not kept.

Genes (13): ACTN1 BMP1 CALD1 CALU CKAP4 COL5A2 COL6A3 CORO1C HIVEP1 MICAL2 NIBAN2 NUAK1 PLOD1
Column: Table_1.xls-Table_1-Gene
Caption: genes with kME>0.9 were considered hub genes and probably serve an essential pathobiological role (**Table S1**)  Click here for additional data file

Genes (669): A2M ABCA4 ABCA5 ABCA7 ABCC5 ABCG4 ACTA2 ACTB ACTR2 ACTR3 ADCY1 ADD1 AEBP1 AHI1 AIF1 AIPL1 AKAP9 ALDOC ANGPT2 ANK2 ANKRD1 ANKRD33 ANKRD50 ANKZF1 ANXA1 ANXA2 AP3B2 APLN APLP2 APOC1 APOD ARF4 ARHGAP15 ARHGDIB ARL3 ARL4C ARL4D ARPC5 ARR3 ARRDC4 ART4 ATN1 ATP1A2 ATP1A3 ATP1B1 ATP1B2 ATP5F1A ATP6V0A1 B2M BCL6B BDP1 BEX1 BEX2 BEX3 BGN BRD2 BSG BTBD8 BTN3A2 C1QA C1QB C1QC C1orf54 C3AR1 CA14 CA2 CA4 CABP4 CABP5 CACNA1F CACNA2D4 CALB2 CALCOCO2 CALCRL CALD1 CALU CAMKV CAMSAP1 CAP1 CASP1 CASQ1 CASZ1 CAVIN1 CAVIN3 CCL2 CCL3 CCL8 CCN2 CCND1 CCR1 CD14 CD163 CD2 CD248 CD28 CD3D CD47 CD52 CD53 CD59 CD63 CD69 CD74 CD84 CDH11 CDK6 CDKN2B CDO1 CFH CHD5 CHGA CHGB CHRNA3 CIRBP CKB CLDN1 CLEC14A CLEC2B CLEC5A CLEC7A CLIC1 CLIC4 CLU CLUL1 CNGA1 CNGB1 COL12A1 COL1A1 COL1A2 COL3A1 COL4A1 COL4A2 COL5A1 COL5A2 COL6A1 COL6A2 COL6A3 COL8A1 CORO1A CORO1C CPE CPLX4 CPNE6 CRABP1 CRIP1 CRX CSPG5 CST1 CTHRC1 CTSB CTSC CTSS CXCL10 CXCL9 CXCR4 CYB5R2 CYBA CYCS CYP4V2 DAB2 DBP DCT DDB1 DDIT3 DDX17 DIRAS2 DLG4 DMAP1 DNM1 DOC2B DOCK10 DOCK11 DPM3 DRD4 DUSP26 DYNLT1 ECEL1 ECM1 ECM2 EDN3 EEF1A2 ELL2 ELOVL4 ENC1 ENO2 ENPP5 ENTPD1 EPB41L2 ESPN ETS1 ETV6 EVI2B EZH1 F2R F3 FABP7 FAIM2 FAM107A FAP FBN1 FCER1G FCGR1A FCGR2A FCGR3A FGL2 FLNA FN1 FNDC1 FOLR2 FRMPD1 FSTL1 FSTL5 FTH1 FTL FUT3 GABARAPL1 GBP1 GGA2 GIMAP4 GIMAP7 GLIPR1 GLUL GMFG GNAI2 GNAT1 GNAT2 GNB1 GNB3 GNB4 GNG3 GNGT1 GNGT2 GOLGA4 GOLGB1 GPR160 GPR179 GPR34 GPR65 GPRASP1 GPX1 GPX3 GRIPAP1 GRN GUCA1A GUCA1B GUCA1C GZMA H1-3 H1-5 H2AC11 H2AC12 H2AC14 H2AC17 H2AC25 H2BC12 H2BC9 H3-3B H3C2 H4C11 H4C13 HCLS1 HCN1 HES1 HHEX HIGD1B HIPK2 HIRIP3 HKDC1 HLA-A HLA-DMB HLA-DOA HLA-DPA1 HLA-DPB1 HLA-DQA1 HLA-DRA HLA-E HLF HMGB2 HMGN1 HMGN2 HMOX1 HOOK1 HSD17B2 HSP90AA1 HSPA1A HSPA1B IER3 IER5 IFI16 IFI27 IFI44 IFI44L IFI6 IFIT2 IFIT3 IFNGR1 IGFBP3 IGFBP7 IGSF6 IGSF9 IL10RA IL32 IMPG1 IMPG2 INA IQGAP1 IRAK3 IRF1 ISL1 ITGA1 ITGA2 ITGA4 ITGA5 ITGB1 ITM2C IVNS1ABP JUN KCNA5 KCNB1 KCNJ13 KCNJ14 KCTD12 KDELR3 KIF1A KIF1B KIF21A KIF3A KLF10 KLF6 KRT14 KRT17 KRT18 KRT7 LAMA4 LAMB1 LAMC1 LAPTM4B LAPTM5 LCP1 LCP2 LEF1 LENG8 LGALS1 LOX LRRC32 LRRC39 LST1 LUM LY96 LYZ MAB21L1 MAB21L2 MADD MAFB MAGEF1 MAK MAN2A2 MAP1A MAP1B MAP2 MAP7 MARCKS MAST1 MBNL1 MCAM MDC1 MEIS1 MFAP5 MGAT4A MGP MLANA MLYCD MMP11 MMP9 MOAP1 MPEG1 MPP4 MS4A6A MS4A7 MSI1 MT1G MT3 MXRA5 MYD88 MYH9 MYL5 MYO1B MYO7A MYT1 NAP1L2 NAP1L3 NAPB NDN NEFH NEFL NEFM NELL2 NES NEUROD1 NEUROD4 NME1 NNAT NNMT NOX4 NPL NR2E3 NRL NRP1 OGA OGDHL OLFML2B OLR1 OPN1LW OPN1SW OSBP2 OTX2 OVCH2 OXTR PABPC1 PACSIN1 PAQR4 PARP14 PAX6 PCBP3 PCBP4 PCDH17 PCMTD2 PCP2 PCP4 PDC PDE6A PDE6B PDE6G PDE6H PDGFRB PDHA1 PEBP1 PECAM1 PER3 PFKFB2 PFN1 PHYHIPL PI16 PITX1 PLA2G5 PLAU PLCD4 PLCH2 PLEK PLEKHB1 PLEKHH1 PLK2 PLOD2 PLS3 PNMA1 PNN PODXL2 POSTN PPEF2 PPIC PPP1R14B PRDM8 PRDX2 PRND PROM1 PRPF3 PRPF8 PRSS23 PSD PSMB8 PSRC1 PTGDS PTGER4 PTGIS PTGS2 PTPN13 PVALB PXDN PYCARD RAB31 RAB32 RAB41 RAP2A RAP2B RARRES2 RAX RBBP6 RBP3 RDH10 RDH12 RDH8 RECQL REEP2 REEP6 RGR RGS1 RGS11 RGS4 RGS9 RGS9BP RHBDL3 RHO RIC3 RIMS2 RLBP1 RNASE6 ROM1 RORB RP1 RP1L1 RPE65 RPGRIP1 RPL29 RPL39 RPS19 RPS2 RPS21 RPS28 RPS4Y1 RRH RS1 RTBDN RUFY3 S100A10 S100A11 S100A16 S100A4 S100A6 SAFB2 SAG SAMD7 SAMD9 SAMD9L SCARA5 SCG2 SEC14L2 SEC61G SERPINE1 SERPINF1 SERPINH1 SFPQ SH3GL2 SIX3 SIX6 SLC12A5 SLC16A8 SLC17A7 SLC1A7 SLC24A1 SLC25A4 SLC38A2 SLC38A3 SLC39A12 SLC40A1 SLC6A6 SLFN11 SLITRK2 SNAI2 SNAP25 SNAP91 SNCB SNCG SNURF SOCS3 SPARC SPCS3 SPRED1 SPTAN1 SPTBN2 SPTBN5 SRGN SRRM1 SRRM2 SSR3 SSX2IP ST6GALNAC2 ST8SIA4 STAB1 STAC2 STAT1 STK17B STK38L STMN2 STXBP1 SULF1 SV2B SYNE2 SYP SYT1 SYT4 TAF1L TAGAP TAGLN TAGLN2 TAGLN3 TAP1 TAX1BP3 TCEAL2 TCEAL6 TCIM TDRD7 TF TFPI TFPI2 TGFBI TGFBR1 THBS1 THBS2 THY1 TIGD4 TIMP1 TJP2 TLCD3B TLN1 TLR2 TLR4 TLR7 TM4SF1 TM4SF18 TMED4 TMEM106C TMEM108 TMEM123 TMSB10 TMSB4X TNC TNFAIP6 TNFRSF11B TNFRSF12A TNFSF10 TNFSF13B TNFSF4 TOB1 TOB2 TOP2A TPM2 TPM4 TREM2 TRIM22 TRIM38 TRPM1 TSPAN10 TSPYL2 TSPYL4 TTR TULP1 TXN TXNIP TYR TYROBP TYRP1 UACA UBD UCHL1 UCKL1 UNC119 USP2 VCAM1 VGF VSIG4 VSX1 WFDC1 WFDC10B WNK2 XAF1 ZFP36L1 ZMYND19 ZNF326 ZNF594
Column: Table_2.xls-Table_2-id
Caption: Click here for additional data file

Paper: PMC9186015
